Paper: PMC6831851 (part 2 of 3)
Source: Rummagene, which extracts columns of genes from supplementary tables. Genes are given as human symbols even where the study used another organism, and not in the table's order.

Column: mmc4.xlsx-Complex_List-Unnamed_4
Caption: (A) BF/MS methodology to identify mtPPI changes (Tables S2 and **S3**)  Table S3. Identification of Putative MPCs and Orphan Associations in the Networks Enriched for Gene Ontology (GO) Processes, Related to Figures 3, S4, S5, and Transparent Methods
Genes (110): JPT1, NDUFB6, DNAH8, PPP2R1A, HNRNPU, COPB2, DNAJC11, ABCB6, ETFA, MMGT1, GLUL, RAB11FIP5, RFTN1, ATP2A1, BID, AP1M1, CANX, MX2, SLC4A1, SRARP, CDC50A, SYPL1, GOT2, ATP1B1, MTHFD1, FTH1, CYCS, HSPA5, EMC7, LAMA4, NDUFA11, PGD, GALNT2, SLC25A4, CTSD, ENSA, ASPH, ARMCX2, SLC25A12, COL18A1, CLPP, ATP5PB, UPF1, ABHD10, PGAM5, ACOX1, TMX4, PITRM1, MRPS23, PCMT1, DBI, ANXA4, COA7, ATP2B1, HSPA9, PHPT1, ERH, BCL2L13, SHMT2, ASS1, IDH3B, ERGIC3, CYP51A1, MLH1, LIMA1, FDPS, AK3, PGLS, HSPA2, EIF3I, C1QBP, GLIPR1L2, PCNP, COX6B1, DGUOK, NDUFS5, TUBB2A, ACLY, PGK1, CKAP4, FDXR, ATP1A1, HGFAC, COA4, HIBADH, ACTB, PDZD2, ALDH16A1, CYB5B, ATP5F1B, YWHAZ, CYB5A, YWHAQ, NECTIN2, FXN, HADHA, COX6A1, KHSRP, MTX1, LTBP2, ALDOA, YWHAE, CCS, CAPRIN1, HADHB, NIPSNAP2, INA, DNAJC10, ACADM, HCFC1

Column: mmc4.xlsx-Complex_List-Unnamed_5
Genes (108): MCCC1, ARPC4, NDUFB8, PGAM5, ENO1, ALDH7A1, NIPSNAP2, RNASE10, CS, LETM1, STX6, TPT1, NDUFA5, GABARAPL2, NDUFB7, NUCB2, WDR48, ETFB, AK3, HSDL2, STXBP2, COL6A1, TOMM70, NUP93, CD44, COL11A1, BZW1, MRPS27, ICAM1, MTX1, CACNA2D1, ANKRD34C, EEF1A1, TMEM14C, SELENOM, AADAT, UQCRFS1, PGRMC2, GPX1, NECAB1, ACO2, AMPD2, SPTBN1, HSPA8, YWHAH, MCFD2, FTL, CORO1C, VDAC1, HADHA, RHOA, HTRA2, PLXNA4, ANXA6, SRSF1, CBX5, RCN1, SEC24C, MCCC2, EZR, HSD17B7, ATF6, CRAT, DNAJC11, MME, TOMM22, GNAO1, HGS, SLC25A13, LRRC59, ALCAM, UQCRH, HADH, PRDX1, HADHB, SHMT2, OCIAD1, SLIRP, FOXK1, PPIA, PEBP1, M6PR, UBXN4, GIPC1, CFL2, SPTAN1, SPATA20, PTGES3, ATP2A2, CORO1B, HIBADH, PSEN1, IDH3G, ANXA1, BCAT1, EOGT, FTH1, ACSF2, FKBP2, PKP2, HSPD1, ATP5PD, MLLT11, RAB11FIP5, RANBP2, GNA11, STOML2, PPIF

Column: mmc4.xlsx-Complex_List-Unnamed_6
Genes (58): CFL1, FTH1, RAB11B, RAB11FIP5, NDUFA5, GANAB, MRPS34, TOMM22, P4HB, PLOD1, SDF4, HSPA4, YWHAG, HNRNPD, GPX1, DIO2, PACSIN2, EPHX1, BCAT1, STON2, GOT1, ILF3, CUTA, RAB7A, CHCHD3, ANXA5, NAP1L1, SCARB2, ITGB5, PCK2, HADHA, SH3BGRL3, HADH, STX3, NASP, AK2, VDAC1, NIPSNAP3A, GSTP1, SND1, SUMO1, ATP5PF, HK1, LYPLA1, POLDIP2, CYB5B, NDUFA7, BSG, AGMAT, BAG6, HSD17B4, HSPA8, GLRX5, SLC25A24, NDUFAB1, ASPH, CORO1B, ETHE1

Column: mmc4.xlsx-Complex_List-Unnamed_7
Genes (43): SYNJ2BP, TST, SQSTM1, ME2, ADA, PTRHD1, VDAC1, SLC25A20, NNT, MDH2, SPARC, TAOK3, ISCA2, PARP1, CYB5R3, HMGCLL1, PTMA, NIPSNAP2, PPIA, ACOX1, IMMT, CANX, STARD3NL, ATP5MG, CCS, DHX9, HNRNPK, PRDX3, MCAM, MTX1, NDUFB9, MCL1, SERPINE1, YWHAZ, DLD, PLOD3, FDX2, NDUFV2, TOMM22, CORO1C, ATP5F1B, FKBP10, FDPS

Column: mmc4.xlsx-Complex_List-Unnamed_8
Genes (35): ATP5F1C, PROM1, AK2, HSD17B4, SH3BGRL, ATP5PO, HSP90AA1, NDUFB10, C1orf198, ALDH1B1, UQCRC2, CRYZ, PYCR1, GSTO1, TOMM40, ATP6V1B2, VDAC1, CCT7, VDAC2, ECI1, RPN1, ILF3, SND1, TXNRD1, CYB5B, AGA, EPHX2, NSFL1C, FDX2, POR, FKBP9, DDOST, NDUFA2, HSPA4, THY1

Column: mmc4.xlsx-Complex_List-Unnamed_9
Genes (28): CLIC1, GMPS, GSTO1, VDAC2, CALR, SCAMP2, PEBP1, AK4, ALDH2, PRDX3, POTEF, LRPPRC, EMC2, IMPDH2, PYCR2, QPRT, TOMM5, NPTN, TOMM22, NDUFS4, SQSTM1, TOMM40, SH3BGRL3, NDUFB11, HTRA2, CS, VDAC1, HSPA5

Column: mmc4.xlsx-Complex_List-Unnamed_10
Genes (23): ECHS1, RBM10, TBL2, P4HB, LDHA, GUK1, VDAC3, CAPNS1, EMC4, VDAC2, NT5DC3, P4HA1, PRDX4, GMPS, MDH1, DLAT, TOMM40, PPA1, CANX, CLIC4, RPN2, SUMF2, SYNJ2BP

Column: mmc4.xlsx-Complex_List-Unnamed_11
Genes (20): TOMM5, TXLNG, ENO2, ALDH18A1, TPP1, DIABLO, PPA1, MSRB3, PAICS, COA3, WFS1, NPEPPS, NFU1, PDHX, VDAC3, HACD3, TXN2, TOMM22, ARCN1, POGLUT3

Column: mmc4.xlsx-Complex_List-Unnamed_12
Genes (16): GSR, TOMM40, CORO1C, VPS35, RCN2, EPRS1, POGLUT3, VDAC1, ILF3, REXO2, NIT2, ECH1, MTPN, DDAH1, TRIAP1, SPARC

Column: mmc4.xlsx-Complex_List-Unnamed_13
Genes (13): ACAA2, SUCLG1, IDH1, FH, VDAC2, PITRM1, PMPCA, TOMM5, MT-CO2, NUDT19, LRRC59, DDAH2, LARS1

Column: mmc4.xlsx-Complex_List-Unnamed_14
Genes (12): PARS2, GRPEL1, SOD2, VDAC3, ENO1, PMPCB, PRDX5, PHB2, COX4I1, VDAC2, KYAT3, SUCLG2

Column: mmc4.xlsx-Complex_List-Unnamed_15
Genes (10): VDAC3, NIT2, PSAP, GATD3, LDHB, SUCLG1, RARS1, COX5A, MCFD2, SCCPDH

Column: mmc4.xlsx-Complex_List-Unnamed_16
Genes (9): GCSH, XRCC6, COX6C, MMP20, KARS1, SUCLA2, CHCHD4, SRI, NAXE

Column: mmc4.xlsx-Complex_List-Unnamed_17
Genes (6): PAFAH2, PCK2, OAT, TBCA, COX7B, GRHPR

Column: mmc4.xlsx-Complex_List-Unnamed_18
Genes (6): SUCLG1, COX7C, VBP1, GSTP1, OXCT1, TCOF1

Column: mmc4.xlsx-Complex_List-Unnamed_19
Genes (6): TXN, SUCLA2, HDHD3, TRAP1, COX7A2L, PFDN4

Column: mmc4.xlsx-Complex_List-Unnamed_20
Genes (6): COX8A, TXNDC12, TF, SUCLG2, HINT1, ATIC

Column: mmc4.xlsx-Complex_List-Unnamed_21
Genes (5): TXNRD2, RAD23A, TPI1, CPT1A, HINT2

Column: mmc4.xlsx-Complex_List-Unnamed_22
Genes (5): TYK2, TXNL1, IDH2, AARS2, RAB5IF

Column: mmc4.xlsx-Intra_complex_PPI-Unnamed_3
Genes (389): WFS1, PRDX5, GNAO1, NDUFV1, YWHAQ, ENSA, TXN, SHMT2, TXN2, PGLS, NNT, ATP2A2, HSDL2, DLD, ALDH2, PLOD3, VDAC1, MT-CO2, ATP2B1, GMPS, TPI1, SH3BGRL, NDUFS2, IDH1, GSR, LDHA, NDUFS3, GIPC1, PROM1, IDH3B, NUDT19, CAPNS1, ABHD10, ILF3, SPTAN1, RPN1, ANXA6, DNAJC10, SND1, YWHAG, ITGB5, NDUFB10, FKBP2, RNASE10, ETFA, SCAMP2, DBI, CANX, PSEN1, NDUFA2, ATF6, SLC4A1, RAB11B, NAP1L1, NDUFS7, ETFB, NECTIN2, PRDX6, STXBP2, UQCRC1, ENO2, SOD2, ATP5F1B, GSTO1, TYK2, LTBP2, PSAP, LRRC59, NDUFS8, PDHX, CYB5R3, RAB7A, PARK7, GPX1, SCARB2, ANKRD34C, CYB5A, COX7A2, ICAM1, MDH2, IMPDH2, SQSTM1, UQCRQ, CBX5, COX6A1, GLUL, FTL, ECI1, CLIC1, UPF1, BAG6, ALDH16A1, COX7B, CCT7, TOMM22, PLOD1, PARP1, BZW1, ATP5PF, MRPS34, CMPK1, ATP2A1, HSPA9, SUCLG1, ADA, ATP1A1, MCCC2, EPRS1, RARS1, PFDN4, KHSRP, ACTB, MPST, PDZD2, FOXK1, HGS, ATP1B1, IDH2, COL11A1, LDHB, HINT1, PHB2, YWHAH, PDHB, HNRNPK, TPT1, DDOST, DDAH2, PCK2, CD44, COXFA4, ATP6V1B2, TXNDC12, TXNL1, SUCLG2, GCSH, PAFAH2, FH, GRPEL1, HTRA2, DIO2, NUP93, PHB1, TMX4, BSG, ANXA4, CPT1A, THY1, PARS2, VDAC2, COX7A2L, FDXR, MGST3, SPARC, COX5A, PGM1, HSPD1, DHX9, ECH1, HNRNPD, ZNF782, BCL2L13, P4HA1, HGFAC, PRDX3, CKAP4, MME, HSP90AA1, PMPCB, TOMM5, CORO1B, GLIPR1L2, NIPSNAP2, STX3, NDUFA9, GNA11, NIPSNAP1, P4HB, LETM1, POR, ATIC, TRAP1, PEBP1, RBM10, RAD23A, PGRMC2, FXN, AADAT, ATP5F1C, HIBADH, TPP1, ACLY, CHCHD3, PTRHD1, ALDH18A1, PLXNA4, LAMA4, COX7C, ALCAM, MCFD2, ATP5PB, UQCRC2, ERH, OAT, MDH1, POGLUT3, GANAB, CYCS, UBXN4, HINT2, CORO1C, NDUFB8, MTHFD1, MRPS27, PCMT1, TF, GOT2, TOMM40, PRDX4, CUTA, COL6A1, HK1, LRPPRC, COL18A1, RPN2, CLPP, INA, NENF, ALDOA, HSD17B4, MICOS10, GLRX5, COA4, NDUFA7, NDUFB6, LYPLA1, LACTB2, FTH1, PPA1, EPHX2, SUMO1, VCP, PDP1, SYNJ2BP, XRCC6, VPS35, YWHAZ, ATP5PD, ARCN1, COA3, NDUFA5, FKBP9, SLC25A13, ANXA5, QPRT, C1QBP, SELENOM, UBA1, ACOX1, SRI, ASS1, NECAB1, TCOF1, MCAM, ACAA2, FDPS, EMC2, GABARAPL2, COX8A, ATP5MG, TRIAP1, FKBP10, ETHE1, SPTBN1, SLC25A4, STX6, GUK1, EZR, PITRM1, SLC25A12, GOT1, ME2, PAICS, HSPA8, DDAH1, RANBP2, PMPCA, ACSF2, NDUFA11, PTMA, IMMT, TBCA, HACD3, NAXE, MTX1, DGUOK, CS, NDUFS1, TOMM70, NFU1, RCN2, SUCLA2, MMGT1, CHCHD4, CTSD, SOD1, UCHL1, SYPL1, CACNA2D1, COX4I1, SCCPDH, SLC25A24, PCNP, CRAT, HSP90B1, AARS2, AGA, VBP1, GSTP1, MYL12A, GATD3, BID, ISCA2, YWHAE, ACO2, GRHPR, KARS1, NASP, ALDH1B1, RAB5IF, HSD17B7, GALNT2, NDUFAB1, NT5DC3, TIMM44, OXCT1, STON2, CFL1, NDUFB11, ECHS1, TST, HCFC1, CALR, HDHD3, MMP20, DIABLO, DLAT, COX6C, PYCR1, ARMCX2, STARD3NL, POTEF, NDUFS4, MX2, ACADM, CYP51A1, PDHA1, CCS, FDX2, CYC1, NDUFS5, RAB11FIP5, MCL1, ENO1, EMC4, SRARP, COX6B1, DNAH8, TFAM, AK4, C1orf198, SUMF2, PGD, HSPA5, HADHA, PGAM5, MTPN, SLC25A20, HSPA4, BCKDHA, KYAT3, CYB5B, HADHB, PGK1, M6PR, AK2, VDAC3, NOS2, PPP2R1A

Column: mmc4.xlsx-Intra_complex_PPI-Unnamed_4
Genes (367): TXN, DNAH8, MYL12A, REXO2, CYC1, EPHX1, DNAJC11, P4HA1, PHB2, DDAH1, BCKDHA, POLDIP2, ALDH16A1, PITRM1, AGMAT, IMMT, POGLUT3, ATP1B1, EIF3I, SOD2, MGST3, TXNDC12, ALCAM, MCL1, PTGES3, FKBP10, CLIC4, PGAM5, STON2, UQCRC2, SHMT2, PHB1, VBP1, SLIRP, ME2, CCT7, PDHA1, YWHAQ, UCHL1, CLPP, PPIA, ATIC, MT-CO2, SDF4, EMC2, FOXK1, TYK2, NIPSNAP1, BCAT1, DDAH2, ARPC4, PTMA, ATP5F1C, VCP, CFL1, CAPRIN1, IDH1, GANAB, ALDH18A1, NDUFA9, UQCRQ, PCK2, ATP5PB, STOML2, BCL2L13, HDHD3, TOMM5, ITGB5, ECI1, EMC7, PTRHD1, NECAB1, DNAJC10, RPN1, HNRNPU, MCFD2, PRDX3, RAB5IF, MCAM, SUMO1, SRI, ILF3, NDUFS5, FDPS, HK1, PLXNA4, DIO2, DHX9, UQCRC1, NDUFA5, NNT, PSAP, HSPA2, TUBB2A, HNRNPD, GLRX5, SND1, PARS2, ATP5F1B, ZNF782, CFL2, RAB11FIP5, MCCC1, JPT1, LIMA1, COA7, AK2, YWHAZ, TRAP1, COA4, SERPINE1, MDH2, COX7B, SOD1, COX7A2, LARS1, ATP6V1B2, ALDH7A1, SPATA20, TXN2, HSPA8, ETFB, TXNRD1, EEF1A1, PRDX6, SRSF1, NFU1, MTPN, DDOST, GUK1, PAICS, NIPSNAP2, ENO2, FH, NDUFB7, MLH1, NIT2, GMPS, OXCT1, GCSH, CPT1A, MTX1, ISCA2, GSR, MRPS27, M6PR, BAG6, ATP2A2, CRAT, SCARB2, TBL2, HADHA, ABCB6, IDH2, NPEPPS, CD44, HIBADH, WDR48, RHOA, TXNRD2, PAFAH2, ECH1, MICOS10, SLC25A13, RAB11B, NASP, CYP51A1, QPRT, HSD17B4, LYPLA1, PMPCA, RCN2, SPTAN1, COX8A, AARS2, UQCRH, PGLS, GOT1, COX7C, CUTA, DGUOK, EPHX2, SLC25A24, NDUFS3, RAB7A, PFDN4, HSP90B1, SUCLG1, ATP5MG, HMGCLL1, MSRB3, WFS1, ATP5PF, SYNJ2BP, EMC4, OCIAD1, RPN2, LACTB2, CORO1C, ECHS1, COX6A1, ANXA1, NAXE, TCOF1, PKP2, KYAT3, ARCN1, MRPS23, NDUFV2, IARS2, PGD, COX4I1, MLLT11, PRDX1, ACOX1, NDUFA2, PHPT1, PARK7, TST, HSPA5, ERGIC3, COPB2, HADH, ALDH2, LRRC59, ASPH, GSTO1, NDUFS7, ANXA5, NAP1L1, IDH3G, KARS1, CRYZ, PDP1, TAOK3, ACSF2, NOS2, P4HB, CALR, HSPA4, NDUFS2, NIPSNAP3A, SH3BGRL, PRDX5, TFAM, HINT2, PEBP1, NDUFAB1, TF, RARS1, CDC50A, XRCC6, TOMM22, PYCR2, SH3BGRL3, ATF6, AADAT, NSFL1C, PPA1, ABHD10, MTCH2, ALDH1B1, ATP5PO, NDUFB9, CANX, ACO2, AK4, HNRNPK, HSPD1, GATD3, HINT1, MCCC2, NPTN, CKAP4, MDH1, THY1, OAT, GSTP1, COX7A2L, ACAA2, AK3, AMPD2, MTHFD1, GRHPR, COX5A, SUMF2, NDUFV1, COA3, AP1M1, AGA, MPST, DLAT, CORO1B, CYB5B, LDHB, HSD17B7, NDUFS1, PMPCB, C1orf198, FKBP2, UBA1, SQSTM1, DLD, PGM1, RFTN1, BZW1, VPS35, EPRS1, FXN, GRPEL1, HSDL2, YWHAH, FDX2, SUCLA2, ARMCX2, SUCLG2, GABARAPL2, PLOD1, HADHB, PACSIN2, BID, TOMM40, LRPPRC, YWHAG, ENO1, YWHAE, HSP90AA1, ANKRD34C, TPI1, SEC24C, ATP1A1, SLC4A1, FTH1, IMPDH2, VDAC3, CS, DIABLO, CHCHD3, HACD3, NENF, PDHB, TMEM14C, CHCHD4, STX3, RBM10, POR, PYCR1, ADA, NUCB2, TXLNG, NUP93, RCN1, SPARC, BSG, EOGT, COX6C, PPIF, CMPK1, VDAC1, ACTB, UQCRFS1, NDUFB11, PRDX4, SCCPDH, VDAC2, RAD23A, GLIPR1L2

Column: mmc4.xlsx-Complexwise_DNLC_correlations-Unnamed_2; mmc4.xlsx-Complexwise_ECSC_correlations-Unnamed_2
Genes (470): MDH2, NDUFS4, HTRA2, NIT2, OAT, WFS1, CS, ATP5PD, COXFA4, GSTO1, NUP93, CD44, AK2, YWHAQ, MTCH2, ALDH1B1, SUCLA2, ABCB6, SQSTM1, EZR, EPHX2, SLC25A12, NPEPPS, NDUFV1, CLIC4, DNAJC10, ANXA4, ATP1A1, AK4, SLC25A13, STXBP2, HGS, COL18A1, COX4I1, CPT1A, COX7A2, TRAP1, SEC24C, THY1, HINT1, NDUFV2, SCCPDH, RCN1, SLC25A20, COX7B, TXNDC12, VBP1, GNAO1, EEF1A1, PHB2, ALDH16A1, CRYZ, RHOA, AADAT, SOD1, RANBP2, PGD, ATIC, SHMT2, HSPA2, ECHS1, ICAM1, COA4, LTBP2, ATF6, RARS1, IMMT, HADHB, ANKRD34C, BAG6, HGFAC, UQCRFS1, HACD3, MCFD2, DLD, PGAM5, SH3BGRL3, PMPCA, EMC4, NDUFA11, PPIA, HSP90B1, C1QBP, MRPS34, CAPRIN1, COL11A1, HNRNPD, HSPA9, NDUFAB1, MDH1, STX6, PRDX4, DIABLO, COL6A1, RAB11FIP5, SRSF1, CFL1, NAXE, FDXR, UBA1, ARCN1, CHCHD4, PRDX5, TUBB2A, CCT7, NDUFS8, LYPLA1, CKAP4, EMC2, HSPA8, MYL12A, ARPC4, EPHX1, ETHE1, ATP5PB, CYP51A1, NFU1, ANXA5, IDH1, GOT2, TF, SRARP, PHB1, KHSRP, MLH1, PMPCB, ATP5F1B, COX6B1, SPATA20, RPN2, CUTA, GLIPR1L2, ATP5PF, MX2, PTRHD1, COX6C, CANX, HSPA5, RAB11B, MRPS23, SND1, MCCC2, ATP5F1C, MLLT11, CYB5R3, AP1M1, HADHA, BID, PSEN1, UQCRC1, TPP1, M6PR, FTL, UCHL1, CALR, TAOK3, GPX1, NASP, PDHB, NT5DC3, TFAM, TOMM22, ANXA1, UQCRQ, TXNRD2, HIBADH, LRRC59, NDUFB7, SCARB2, FXN, P4HB, LETM1, TPT1, LRPPRC, GSTP1, ITGB5, DGUOK, LDHB, YWHAH, NNT, CHCHD3, BCAT1, TBL2, SYPL1, FDX2, HSPD1, COX5A, POTEF, SPARC, DDAH1, CFL2, PYCR1, XRCC6, TXNRD1, NOS2, ACSF2, CYB5A, NIPSNAP3A, NIPSNAP2, MCCC1, CLPP, NPTN, CRAT, ETFB, ALDH2, COA7, DHX9, PSAP, NUDT19, TXLNG, TPI1, HSD17B4, SDF4, ECI1, VPS35, MPST, SELENOM, PGM1, CORO1C, ASPH, ISCA2, PARK7, FKBP9, VDAC1, CLIC1, ERH, DNAJC11, HSDL2, PAFAH2, NAP1L1, NDUFS3, GALNT2, HDHD3, FTH1, NDUFS1, CBX5, ALDH7A1, SLC25A4, STARD3NL, LDHA, EMC7, PACSIN2, NDUFA9, COX8A, POLDIP2, TYK2, RCN2, FKBP2, ATP5PO, TMX4, PARS2, COX7C, QPRT, HMGCLL1, IDH2, HINT2, C1orf198, PITRM1, NDUFB6, NDUFA7, SLC25A24, MCL1, ENSA, MTPN, PHPT1, LARS1, PLOD1, GOT1, NDUFA2, FH, GLUL, DNAH8, ACTB, NDUFB11, MSRB3, ABHD10, NENF, ATP1B1, KARS1, VDAC2, MTX1, SLIRP, BSG, POR, TOMM40, ETFA, YWHAZ, ALDOA, LIMA1, UBXN4, DLAT, HSPA4, COX6A1, MT-CO2, IARS2, SPTAN1, CDC50A, PCK2, PKP2, ASS1, ENO2, GNA11, EOGT, DIO2, SUMO1, YWHAE, VDAC3, TXN, RAB5IF, SCAMP2, GSR, NUCB2, SUCLG2, MRPS27, NDUFB8, RNASE10, ALCAM, MICOS10, PDZD2, GRPEL1, UQCRC2, ERGIC3, OXCT1, GLRX5, JPT1, REXO2, VCP, AARS2, SERPINE1, TBCA, PGK1, PRDX6, GIPC1, PLOD3, ACAA2, ACO2, CYC1, GUK1, ATP5MG, MCAM, UQCRH, TMEM14C, TRIAP1, DDOST, LAMA4, RAD23A, PFDN4, ME2, PTGES3, CORO1B, HNRNPK, MMP20, PROM1, STOML2, ARMCX2, SYNJ2BP, STX3, GANAB, DBI, FOXK1, MTHFD1, TXNL1, PARP1, CYCS, UPF1, SPTBN1, PRDX1, NDUFA5, SRI, IDH3G, TOMM70, HNRNPU, MMGT1, CYB5B, PCMT1, TCOF1, FDPS, RAB7A, PYCR2, RBM10, GCSH, NDUFS5, MGST3, EPRS1, ATP2B1, PPP2R1A, PAICS, ACLY, ACADM, PLXNA4, SUCLG1, HSD17B7, PPA1, CTSD, RPN1, EIF3I, ILF3, ANXA6, ATP2A2, SUMF2, SH3BGRL, PDP1, IMPDH2, AGA, PGLS, LACTB2, PEBP1, NDUFB9, TST, NIPSNAP1, POGLUT3, BCL2L13, CCS, AMPD2, ATP2A1, RFTN1, PCNP, CACNA2D1, ALDH18A1, MME, BZW1, CAPNS1, AK3, GABARAPL2, P4HA1, DDAH2, NECTIN2, ZNF782, PGRMC2, IDH3B, WDR48, SOD2, NDUFB10, SLC4A1, PPIF, KYAT3, GATD3, HCFC1, NDUFS2, ATP6V1B2, HSP90AA1, PDHX, PTMA, INA, PRDX3, HADH, ADA, AGMAT, TIMM44, COPB2, NECAB1, GRHPR, FKBP10, ECH1, GMPS, PDHA1, ACOX1, COA3, OCIAD1, CMPK1, STON2, TOMM5, NSFL1C, NDUFS7, HK1, BCKDHA, COX7A2L, ENO1, YWHAG, TXN2

Column: mmc5.xlsx-PTM-Phosphosites-Unnamed_1
Caption: (F) Kinase-substrate phosphorylation network (**Table S4**)  Table S4. Phosphorylation Sites and Kinase-Substrate Associations Detected in ECSCs and/or DNLCs, Related to Figure 4 and Transparent Methods
Genes (80): ATXN2, RAB8A, SLC1A3, CEP89, ABCB8, CCM2, AGAP2, LIG3, PI4KB, SYNE2, MFF, MCU, VIM, RPS6KB1, CDK1, BCKDHA, CDS2, FLVCR1, COQ4, OCIAD1, BCL2L1, RIDA, PARP1, SRC, MAVS, C1QBP, DCAF8, KIF1B, TOMM20, HIVEP1, XPC, NCBP1, ILF3, GHITM, ACBD3, PRSS35, ATP2A2, VDAC1, SUPV3L1, POLR1G, TAP1, ATAD1, PRKACA, RMDN3, PSEN1, HACD3, MTX3, MTOR, FASTKD2, NKTR, CCAR2, COX7A2L, GTF3C4, HSPA5, PGM1, HSPB1, HSP90AB1, IDH1, SLC16A1, PDHA1, PDHA2, CHCHD3, PNPLA7, SIRT3, ACOX2, BRCA1, STOML2, ACACB, RPS3, DNAJC11, GJA1, CLN3, ATF2, POP1, AKAP1, DHTKD1, AIFM1, TFAP4, UNG, EEFSEC

Column: mmc5.xlsx-Kinase-Substrate-Unnamed_3
Genes (21): CEP89, VIM, MTOR, ACACB, PRKACA, DCAF8, POP1, CHCHD3, HSPB1, RMDN3, ATF2, SLC16A1, GJA1, RPS3, BRCA1, AGAP2, UNG, RPS6KB1, MTX3, TFAP4, CLN3

Column: mmc3.xlsx-ECSC_PPI-Unnamed_3
Caption: (A) BF/MS methodology to identify mtPPI changes (**Tables S2**)  Table S2. Scoring and Validation of High-Quality Protein-Protein Interactions, Related to Figures 2, 3, and Transparent Methods
Genes (422): HADHA, TXNRD1, CANX, PSMA4, PRDX6, ETFA, PDHA1, MGARP, ATP6V1G1, RAB6A, CDC42, PPP2R1A, COX17, SEC61B, TUT7, ATP6V0C, MSRB3, HMOX2, RAB7A, HDHD3, MOGS, P4HA2, VDAC1, AK2, AGPS, ALDH4A1, ENO1, SLC25A3, CMPK1, MLEC, NDUFA5, PDHB, PREB, CPT1A, RAB32, NDUFB10, PPIF, EMC1, SLC3A2, NDUFA2, GNB1, NDUFA7, TFRC, COMT, ATP5F1B, DSTN, VDAC3, ALDH7A1, SLC25A5, LONP1, GLS, ETHE1, ATP5PO, PITRM1, CYBA, GM2A, TST, CTNNB1, NDUFC2, STXBP1, CPT2, POR, SH3BGRL3, ASPH, TPP1, MGST1, NDUFB8, TUFM, LOX, PMPCB, LDHB, DES, PTRHD1, LARS2, GSTP1, OCIAD1, ECHS1, YKT6, DECR1, SPCS3, ALB, ACO2, ACAA1, PSEN1, CYB5R3, NQO1, ECI1, FAHD1, BSG, DAD1, ERP29, COXFA4L3, DHCR7, RAB19, NDUFS5, GNG5, AMT, ANXA1, ATP2B1, ABHD11, LRP4, MT-CO2, SCARB2, COA7, ATP1A1, COX5A, SCP2, QPRT, PHB2, CLIC1, RAB5C, TXN, DGUOK, CUL9, SLC25A1, OBSCN, NENF, ACADVL, EMC4, FXN, PLEKHG5, CHCHD4, EEF2, ATP6V0A1, COA6, COX6C, GLRX5, JTB, ATP5MK, TIGAR, HADHB, COX7C, MDH1, PGD, TSFM, NDUFB3, ATPAF1, COL6A1, PYURF, LRRC59, AK1, VAPB, SSR4, ICAM1, ITGAV, ISCA2, ME2, DLAT, YWHAB, COX5B, BCKDHB, PGLS, FKBP3, LGALS3, HSP90AA1, PRDX2, ATP5PB, FKBP2, ABAT, NDUFS8, NDUFS3, ACAT1, OCIAD2, FAHD2A, GUK1, AIFM1, HINT2, BCKDHA, JUP, EMC2, HIBADH, SCCPDH, PARK7, HSP90B1, ALDOA, SPCS2, CRYZ, NDUFA8, FDX1, NDUFAF3, SYNJ2BP, EEF1B2, LETM1, ANXA5, PKM, PDIA3, NUDT19, MDH2, NDUFS4, TPI1, BCAP31, CYB5A, FH, SHMT2, FTH1, COX7A2, C17orf75, TMED2, SDF4, CYB5R1, BOLA3, CYP51A1, COA3, STOM, RAB2A, UQCRC2, SEC22B, GAPDH, GRSF1, UQCRH, FTL, MAGT1, AK4, CS, FDXR, TKT, PLXNB2, TXNDC12, ATP5MG, THEM4, HSPA4, NFU1, ESYT1, HSPA9, UCHL1, HCCS, HSPA5, ACAA2, NAXE, LAP3, GLUD1, ACSF2, PPIA, CPOX, TMED9, TBCA, DOCK10, MPO, WFS1, ACADM, C1QBP, VPS35, MTPN, P4HA1, ATP5PD, EDIL3, GAP43, GLMP, RPN2, ATP2A2, RCN2, HLA-A, VDAC2, COX6B1, CTSB, PGRMC1, CTSD, ACTN1, FKBP4, ZMPSTE24, ATP5F1C, NDUFV1, LMAN1, RAB1A, GATD3, OGDH, PCYOX1, SH3BGRL, MGST3, SOD2, HINT1, SFXN1, MEST, CA2, PRDX3, ATP5F1A, GNAI2, ALDH2, NUCB1, NDUFAB1, GNB4, INHBA, LAMTOR2, ALDH9A1, NUCLEOLIN, HMGCS1, BAX, FKBP9, GTF2H4, OAT, ISOC2, ATP6V1E1, TOMM40, RP2, FABP3, DNAJC5, MPST, ATP6V1B2, ATP6V0D1, P4HB, C1orf53, UBE2N, DIAPH2, SUCLA2, RALA, PAM16, TXN2, COX7B, ARL6IP5, RPN1, GRHPR, GSTO1, GNPAT, GALNT2, CAT, COA4, PHB1, PGRMC2, LYPLAL1, NDUFS6, TMEM109, MAN2B1, SUCLG1, COX7A2L, GCSH, SDF2, MME, ITGB1, LRPPRC, NDUFB1, VCP, HSP90AB1, CD59, HELB, ALDH1B1, APP, HSPB1, ATP5MF, RAB5A, PRDX5, RAB21, SLC25A4, ACTB, NDUFA3, MTHFD2, COX6A1, ACOT1, HK1, CYC1, POGLUT3, AK3, TMED10, NIPSNAP2, KTN1, GRPEL1, NDUFS1, SLC25A24, PON2, SPR, GNB2, TRIAP1, YWHAE, LACTB2, GPX1, NDUFB5, SUMF2, TUBA1A, SUCLG2, NIPSNAP1, PLOD3, NUCB2, APOE, ATP6V1A, SND1, S100A8, RAB15, HMGCL, CRTAP, BST2, SLC25A20, OXCT1, UQCRC1, NDUFA9, CKAP4, LACTB, MCFD2, DDOST, TMEM205, KPRP, NDUFS7, HADH, BPHL, PEBP1, FDX2, NEBL, TOMM6, NNT, TIMM8A, SCAF4, IVD, TOMM5, UQCRB, NDUFV2, SOD1, AKR1B1, DUT, IDH2, RAB11A, CFL1, COX4I1, ATP6AP1, PMPCA, EMC8, PRDX1, STX7, LYPLA1, FKBP10, HSD17B4, FCGRT, ARL8B, CYB5B, DLD

Column: mmc3.xlsx-ECSC_PPI-Unnamed_4
Caption: (A) BF/MS methodology to identify mtPPI changes (**Tables S2**)  Table S2. Scoring and Validation of High-Quality Protein-Protein Interactions, Related to Figures 2, 3, and Transparent Methods
Genes (453): GOT2, STXBP2, OGDH, LACTB2, SELENOM, SEC61B, TMEM205, DAD1, PYURF, COA6, ASPH, HLA-A, ATP6V1A, TPI1, BCKDHA, ISOC2, NIPSNAP2, MFGE8, HEBP1, RCN3, RCN2, MCOLN1, RAB21, GLMP, PMS1, LACTB, IGF2BP1, ACOT1, PPP2R1A, PRDX3, PARK7, GNG5, SND1, COX7B, BPIFB3, ECI1, LOX, ISCA2, YWHAB, CHCHD3, SOD2, IDH2, GNB1, MGARP, COA4, NDUFA3, PDP1, FKBP4, ALDH4A1, TXN, CYBRD1, RPN1, PPA2, ATP6V0A1, TFRC, BPHL, CAVIN1, LYPLAL1, ATP5MF, PPIF, C17orf75, TOMM40, ACTN1, PITRM1, ISG15, TOR1AIP2, APOE, PTGES2, CYBA, LONRF3, VDAC1, HDHD3, ESF1, ETFDH, MINPP1, GNB4, NIT2, SCCPDH, SEPTIN7, UQCRB, HSPA4, PGD, ATP1A1, CUL9, NDUFB8, SIL1, COX7A2, RPN2, ALDH7A1, NDUFA9, TIMM13, HLA-B, HSPA5, BCAP31, CHID1, DHCR7, DECR1, ANXA5, C1QBP, ERGIC1, MSRB2, SLC25A4, ACAA2, COX6B1, ACOT9, SFXN1, GSTO1, PTRHD1, GNG12, YWHAZ, STOML2, YWHAG, PCYOX1, CARS2, CPOX, MTCH2, SEC22B, NDUFA8, LONP1, PON2, ACADSB, GAPDH, COX6A1, HSP90AB1, NDUFB3, FH, ESYT1, SLC25A13, ARHGAP19, SYNJ2BP, GSTP1, LAP3, NNT, TMX3, THEM4, SCARB1, ATP6V0C, MYDGF, TKT, MPST, FDXR, ME2, NDUFB10, COA3, BST2, ATP6V1B2, VAPA, ARL8B, EEF1A1, BCKDHB, PREB, RAB32, ACTN4, VPS35, C1orf53, ATP2A2, ARMCX3, TXNRD2, UQCRH, CYP51A1, BAX, ATP5F1B, PHB1, MRPS23, TMX2, DUT, MME, DDOST, MYOF, ATP6V0D1, TIMCC, TMED2, AK3, FXN, RAB11A, RAC1, EMC3, CMPK1, KCNMB1, ABAT, SLC25A3, MRPS30, CRYZ, POGLUT3, OXCT1, NDUFV1, PNPT1, NDUFV2, MPO, SCARB2, LDHB, SQOR, UCHL1, ACP6, LAMTOR1, CHCHD4, ACSF2, PRDX5, SUMF2, FABP3, SLC25A20, CYB5R1, YARS2, STXBP1, TMX1, YIPF3, TUFM, HMGCS1, NDUFS1, TUT7, BPNT2, SDF2, FAM162A, COX4I1, GRPEL1, MXRA7, YWHAE, CTSB, COXFA4L3, MAGT1, ADPGK, TMED7, UTRN, OCIAD2, COX5B, FKBP3, MGST1, INHBA, ACAT1, NDUFA6, EMC10, COX6C, OAT, ATP5PB, CANX, UQCRC1, POR, COA7, CKAP4, MSRB3, BCL2L13, RAB5B, CDC42, GCSH, NUDT9, SH3BGRL3, FDX1, PRDX2, ELANE, NSDHL, RALA, LAMTOR2, GPRC5A, ACADVL, ERG28, PHB2, GTF2H4, CLIC4, STOM, CORO1B, ERP29, TOMM22, GM2A, KPRP, P3H2, TMEM106B, HSPE1, SEPTIN11, CALR, FKBP9, ALDH9A1, EMC2, ECHS1, CTNNB1, LRRC59, SPCS2, MCFD2, RAB7A, SOD1, EVA1B, EMC1, MACROD1, SUCLG1, CFL2, CYB5R3, GNB2, DCXR, P4HA1, ACTB, RPP25, LMAN1, VDAC2, VDAC3, FAHD2A, SSR4, PDHA1, HINT2, ATP5MK, LRPAP1, VAPB, ATL3, COX17, CFL1, NDUFA7, TXN2, POMK, HELB, PPIA, FKBP2, MDH1, MTHFD2, LRP1, SHMT2, SLC25A24, SARS2, PKM, TRIM17, EHHADH, UQCRC2, CPT1A, APOL2, ATP5PD, CYB5A, HDLBP, HINT1, TMED9, TXNDC12, PEBP1, COX7C, HMGCL, LSS, MMGT1, NDUFS7, DSTN, SUCLA2, ACAA1, ABHD10, THUMPD2, HADHB, HMOX2, GALNT2, IQGAP1, APP, BOLA3, MEST, GSTK1, CAP1, ABHD11, ATP5F1C, PRDX1, ELMOD2, TST, MOGS, PDHB, LRPPRC, GRHPR, COMT, MTPN, TMEM109, NDUFAF3, MIPEP, DOCK10, ALDH1B1, LYRM2, MLEC, NAXE, DGUOK, PSEN1, ATP5MG, HSD17B10, NDUFS3, PMPCA, AP1M1, ICAM1, HADHA, CLPP, EMC4, TOMM6, CYC1, FDX2, EMC8, CORO1C, PLOD1, HSD17B12, SLC3A2, PAM16, SUCLG2, AASS, TPP1, HK1, FKBP10, NFU1, ATP6V1E1, VCP, ACOT13, P3H1, PSMA6, MDH2, RTN4, AK2, LUM, HSPB1, SPR, PRDX6, SLC25A11, LGALS3, GUK1, ACO2, SSR1, NENF, COX5A, NIPSNAP1, ATP5F1A, TMED10, RAB6A, NELFB, RAB1A, ETFB, SPCS1, FAHD1, S100A8, SDF4, TTYH3, ACADM, GNAI2, GAP43, DIABLO, NDUFA5, RAB2A, SEC11C, HCCS, AK4, GATD3, LETM1, OCIAD1, PRDX4, DNAJC5, RAB5C, ATPAF1, REXO2, TIGAR, ATP5PO, EEF2, FTH1, POLDIP2, NDUFB9, GLRX5, SLC25A1, AK1, HSPA9, TOMM5, HADH, ATP6AP1
